Source: Rummagene, which extracts columns of genes from supplementary tables. Genes are given as human symbols even where the study used another organism, and not in the table's order.

Genes (634): ABCE1, ABHD14B, ABRACL, ACTB, ACTG1, ACTN1, ADAR, ADD3, ADTRP, AFF1, AHNAK, AIP, AKAP13, ALKBH7, ALPK1, ALYREF, ANK3, ANKRD11, ANKRD12, ANP32B, ANXA1, ANXA11, APEX1, APOL6, AQP3, ARAP2, ARF1, ARHGAP15, ARHGDIB, ARHGEF1, ARID4B, ARID5A, ARID5B, ARL4C, ARL6IP4, ARPC3, ARPC5L, ARRB2, ATF4, ATP2B1, ATP5F1A, ATP5F1B, ATP5F1C, ATP5IF1, ATP5MC2, ATP5MC3, ATP5MG, ATP5MK, ATP5PD, ATP5PO, ATP6V1G1, ATXN7L3B, BATF, BAZ1A, BBLN, BCAS2, BCL11B, BCL2L11, BCL7C, BEX4, BIN1, BIN2, BIRC2, BIRC3, BTF3, BTG1, BTG2, BUD31, BZW1, C12orf75, C16orf54, C19orf53, C9orf78, CA5B, CACYBP, CALM1, CALR, CAMLG, CAP1, CAPZB, CASP8, CBLB, CBX4, CCDC6, CCNG1, CCNI, CCNL1, CCR7, CD27, CD37, CD3D, CD3E, CD3G, CD44, CD5, CD52, CD53, CD99, CDC42, CDKN1B, CDKN2D, CDV3, CEBPB, CEBPZOS, CENPV, CERS6, CFAP20, CFLAR, CHD7, CHST11, CIRBP, CLEC2B, CLIC1, CMPK2, CMTM8, CNIH1, CNN2, CNOT6L, COL18A1, CORO1A, COX5B, COX6A1, COX6B1, COX7C, CRIP2, CRYBG1, CSNK2B, CSRNP1, CTSW, CUTA, CYCS, CYTH1, DBP, DCTN3, DDIT3, DDX18, DDX21, DDX24, DDX3Y, DDX5, DEDD2, DENND6A, DNAJB1, DNAJB9, DOK2, DSTN, DTNBP1, DTX3L, DUSP1, DUSP2, DYNLT1, EEF1A1, EEF2, EIF1, EIF2AK2, EIF3D, EIF3F, EIF3G, EIF3H, EIF3K, EIF3L, EIF5B, ELF1, ELP5, EMD, EMP3, ENO1, EPSTI1, ERAP2, ERP29, ETS1, EVI2B, EVL, FABP5, FAM133B, FAM162A, FAS, FBXO32, FHIT, FIS1, FKBP11, FKBP5, FKBP8, FLNA, FLOT1, FLT3LG, FMNL1, FNBP1, FOSB, FOXN3, FTH1, FUBP1, FURIN, FXYD5, FYB1, GABARAPL1, GABPB1, GAPDH, GATA3, GBP1, GBP2, GBP4, GBP5, GDI2, GNAI2, GNB2, GNL3, GPATCH4, GPBP1, GPR155, GPR183, GPRIN3, GPSM3, GPX4, GSDMD, GSPT1, GTF2B, GTPBP4, GYPC, GZMM, H1-10, H1-2, H1-4, H2AJ, H2AZ1, H3-3A, H3-3B, H4C3, HAPLN3, HAUS3, HBB, HCST, HDGFL3, HEBP2, HELB, HERC5, HIF1A, HIGD2A, HLA-C, HLA-DPB1, HLA-DRB1, HLA-F, HMGB2, HMGN2, HNRNPA0, HNRNPA2B1, HNRNPAB, HNRNPH1, HPGD, HSD17B11, HSP90AB1, HSPA5, HSPA8, IER2, IFI16, IFI35, IFI44L, IFI6, IFIT2, IFIT3, IFITM1, IFITM2, IFITM3, IFNGR1, IK, IKZF1, IL16, IL32, IL6ST, INTS6, IPCEF1, IRF1, IRF2BP2, IRF7, IRF9, IRS2, ISCA1, ISG15, ISG20, ITGB2, ITK, ITM2A, JOSD1, JUNB, JUND, KDSR, KHDRBS1, KLF2, KLF6, KLF9, LAMTOR5, LAP3, LAPTM4A, LAPTM5, LAT, LCK, LCP1, LDHB, LGALS1, LIMD2, LMAN1, LMNA, LPIN2, LSP1, LTB, LUC7L3, LUZP1, LY6E, LY96, MALT1, MAP1LC3B, MAPK1IP1L, MAPRE2, MARCHF7, MAZ, MBP, MCL1, MCUB, MED30, MIA3, MICOS10, MIDN, MIER1, MIF, MMD, MORC3, MPC2, MRPL54, MRPS21, MRTO4, MSL3, MT-ATP6, MT-ND1, MT-ND5, MT-ND6, MT2A, MTHFD2, MX1, MX2, MYADM, MYL6, N4BP2L2, NAA25, NAP1L1, NAP1L4, NCOR2, NDUFA12, NDUFA5, NDUFAF8, NDUFB10, NDUFS5, NELL2, NME1, NOLC1, NOP16, NOP58, NOSIP, NPM1, NR4A2, NSD3, NSMCE3, NSRP1, NUCB1, NUCLEOLIN, OASL, OCIAD2, OSER1, OTUD1, OXA1L, PABPC1, PAIP2, PARP14, PARP8, PARP9, PBXIP1, PCBP1, PCGF5, PCNX1, PCSK7, PDCD4, PDE3B, PDE4D, PDK1, PELI1, PER1, PFDN2, PFDN5, PFN1, PGRMC2, PHB2, PHF11, PIK3IP1, PIM3, PITPNC1, PLAC8, PLCG2, PLK3, PLP2, PLSCR1, PMF1, PNN, PNO1, PNPT1, PNRC1, POLR1D, PPP1CB, PPP1R10, PPP1R15A, PPP1R7, PPP2CA, PPP2R5C, PRDM1, PRMT2, PROSER1, PRP4K, PRR7, PRRC2C, PRXL2C, PSMB9, PSME1, PSME2, PTGES3, PTP4A1, PTPN1, PTPRE, RAB21, RAB8B, RAC1, RAC2, RACK1, RANBP1, RAP1A, RASGEF1B, RBCK1, RBIS, RBM26, RBM38, RCAN3, REC8, REL, RELB, RESF1, REX1BD, RGCC, RGS1, RGS10, RHBDD2, RHOA, RHOG, RHOH, RIF1, RNF139, RNF166, RNF19A, RNF213, RPL10, RPL11, RPL12, RPL19, RPL23, RPL27A, RPL31, RPL4, RPS17, RPS20, RPS26, RPS4X, RPS4Y1, RPS6KA3, RRP15, RTN4, RTRAF, RYBP, S100A10, S100A4, S100A6, S100A8, S100A9, SAMD9, SAMD9L, SAMHD1, SBDS, SBNO2, SCML1, SDCBP, SELENOK, SELL, SEM1, SEPTIN6, SEPTIN9, SERBP1, SERPINB1, SESN3, SF1, SF3A2, SFPQ, SH3BGRL3, SH3BP5, SH3YL1, SHFL, SIAH2, SKAP1, SKI, SKIL, SLA, SLC25A37, SLC25A5, SLC25A6, SLC2A3, SLC2A4RG, SLC3A2, SLFN5, SMAP2, SMCHD1, SMDT1, SNRPC, SNX9, SOD1, SP100, SP110, SPOCK2, SPPL2A, SRGN, SRPRA, SRSF10, SRSF2, SS18L2, SSR2, STAG2, STAG3, STAT1, STING1, STK4, SUMO1, SUMO2, SUN2, SUPT16H, SYF2, SYNE2, SYNJ2, SYTL3, TAF4B, TAGAP, TAGLN2, TAMALIN, TAP1, TAPBP, TAX1BP1, TBC1D10C, TBC1D15, TBCA, TECR, TENT5C, TGFBR2, TIMP1, TIPRL, TKT, TLE5, TM9SF3, TMC6, TMEM107, TMEM123, TMEM156, TMEM243, TMEM38B, TMEM50A, TMPO, TMSB10, TMSB4X, TNFAIP3, TNFSF8, TNIP2, TNRC6B, TP53BP2, TP53INP1, TPR, TRA2B, TRAFD1, TRIM22, TRIM44, TRIR, TRMT112, TSC22D3, TSHZ2, TSTD1, TUBA1A, TUBB, TUBB2A, TXK, TXN, TXNIP, TYMP, U2SURP, UBALD2, UBASH3B, UBC, UBE2B, UBE2D2, UBE2N, UBE2S, UBXN4, UCP2, UGCG, UGP2, UPP1, UQCRFS1, USP15, VAMP2, VDAC2, VIM, VPS28, VPS29, WDFY1, WDR43, WDR74, WHAMM, XAF1, XBP1, XRN1, XRN2, YPEL3, YPEL5, YTHDC1, YWHAB, YWHAQ, YWHAZ, ZBTB7A, ZC3H7A, ZFP36, ZFP36L2, ZNF101, ZNF267, ZNF331, ZRANB2
Column: DataSheet8.CSV--Unnamed_0; DataSheet9.CSV--Unnamed_0
Caption: Click here for additional data file

Genes (1576): ABCA1, ABHD2, ABI3, ABRACL, ACER3, ACKR3, ACLY, ACP3, ACSL1, ACTB, ACTN4, ACTR2, ACTR3, ADA2, ADAM10, ADAM8, ADAMTS2, ADD3, ADGRE1, ADGRE5, ADIPOR1, ADISSP, ADM, ADNP2, AFF4, AGFG1, AGPAT2, AGTRAP, AHCTF1, AHR, AHSA1, AK2, AKIRIN1, ALCAM, ALDH2, ALKBH7, ALOX5, ALOX5AP, AMD1, AMFR, ANAPC11, ANAPC15, ANAPC16, ANKH, ANKRD13D, ANKRD28, ANP32A, ANP32B, ANPEP, ANTKMT, ANXA1, ANXA2, ANXA4, ANXA5, ANXA6, AP1S1, AP1S2, AP2S1, AP3D1, APBB1IP, APEX1, APH1A, APOBEC3A, APP, AQP9, ARF5, ARF6, ARHGDIB, ARHGEF2, ARID1A, ARID1B, ARID3B, ARID4B, ARIH1, ARL4A, ARL4C, ARL6IP5, ARL8A, ARLN, ARPC1A, ARPC1B, ARPC4, ARPC5, ARRDC3, ASAH1, ASB8, ASGR1, ATF3, ATF4, ATG4B, ATL3, ATOX1, ATP13A3, ATP1A1, ATP1B1, ATP1B3, ATP2B1, ATP5F1E, ATP5IF1, ATP5MC1, ATP5MC2, ATP5MC3, ATP5ME, ATP5MF, ATP5MJ, ATP5MK, ATP5PD, ATP5PF, ATP6AP1, ATP6V0A1, ATP6V0E1, ATP6V1A, ATP6V1C1, ATP6V1D, ATP6V1F, AURKAIP1, B4GALT1, B4GALT5, BACH1, BATF3, BAZ2A, BBLN, BCAT1, BCL11A, BCL2A1, BCL6, BCL7B, BCLAF1, BFAR, BHLHE40, BIN2, BLOC1S1, BLVRB, BNIP2, BNIP3L, BORCS7, BRAF, BRD2, BRD4, BST2, BTF3, BTG1, BTG2, BZW1, C1QA, C1QB, C1QBP, C1orf122, C1orf162, C3AR1, C5AR1, C5AR2, CACUL1, CACYBP, CALM1, CALM2, CALM3, CALR, CAMK1, CAMLG, CANX, CAP1, CAPG, CAPN1, CAPZA1, CAPZA2, CARD16, CARD19, CASP1, CASP4, CAT, CBR1, CBX3, CBX6, CCDC167, CCDC186, CCDC50, CCDC85B, CCL3, CCL3L1, CCL4, CCND2, CCND3, CCNH, CCNI, CCNY, CCPG1, CCR1, CCT3, CCT5, CCT7, CD14, CD151, CD163, CD164, CD2BP2, CD300A, CD300C, CD300E, CD300LB, CD36, CD37, CD4, CD44, CD47, CD48, CD52, CD53, CD55, CD63, CD74, CD81, CD83, CD86, CD99, CDA, CDC26, CDC40, CDC42EP3, CDK2AP2, CDKN1A, CDKN1C, CDV3, CEACAM4, CEBPB, CEBPD, CELF1, CEP170, CERK, CFD, CFL1, CFLAR, CHCHD1, CHCHD7, CHD1, CHD2, CHKA, CHMP1B, CHMP2A, CHMP2B, CHMP4A, CHMP4B, CHP1, CHRAC1, CHSY1, CIAO2B, CIMAP1B, CIRBP, CIRSR, CLEC12A, CLEC2B, CLEC4A, CLEC4D, CLEC4E, CLEC7A, CLIC4, CLTA, CLTC, CLU, CMC1, CMTM3, CNBP, CNDP2, CNIH1, CNIH4, CNPY3, COA3, COA4, COG3, COLGALT1, COMMD1, COMMD6, COMMD7, COMMD8, COMMD9, COMT, COPB2, COPE, COPS9, COPZ1, CORO1A, COTL1, COX17, COX20, COX5B, COX6A1, COX6B1, COX6C, COX7A2, COX7A2L, COX7B, COX8A, COXFA4L3, CPEB4, CPPED1, CPVL, CR1, CREBBP, CREG1, CRELD2, CRTAP, CRYBG1, CSDE1, CSF1R, CSF2RA, CSF3R, CSNK1A1, CSRNP1, CST3, CST7, CSTA, CSTB, CTDNEP1, CTDSP2, CTNNA1, CTNNB1, CTSA, CTSB, CTSC, CTSD, CTSL, CTSS, CTSZ, CUTA, CX3CR1, CXCL16, CXCL2, CXCL8, CXCR4, CXXC5, CYB5A, CYBA, CYBB, CYBC1, CYCS, CYLD, CYP1B1, CYRIB, CYSTM1, CYTH1, CYTH4, CYTIP, DAD1, DAZAP2, DBI, DBNL, DBP, DCAF7, DCP1A, DCXR, DDIT3, DDT, DDX24, DDX3X, DDX3Y, DDX46, DDX5, DDX60L, DECR1, DEDD2, DEK, DGUOK, DICER1, DNAJB11, DNAJB6, DNAJC13, DNAJC15, DNAJC4, DNAJC8, DNTTIP2, DOK2, DPP7, DPYD, DPYSL2, DRAM1, DSE, DSTN, DUSP2, DUSP23, DUSP5, DUSP6, DYNC1I2, DYNLL1, DYNLRB1, DYRK1A, DYSF, EAF1, EBI3, EBNA1BP2, ECH1, ECHDC1, EDEM3, EEF1A1, EEF1B2, EEF1D, EEF2, EFHD2, EGR1, EGR2, EHBP1L1, EHD4, EIF1, EIF1B, EIF2S2, EIF2S3, EIF3A, EIF3D, EIF3E, EIF3F, EIF3G, EIF3H, EIF3L, EIF3M, EIF4A2, EIF4B, EIF4G2, EIF5, EIF5A, ELF1, ELF4, ELL, ELOB, ELP5, EMD, ENO1, ENPP4, EP300, EPC1, EPRS1, ERAP2, EREG, ERGIC3, ERH, ERN1, ERP29, ETF1, ETFA, ETFB, ETS2, ETV6, EVI2A, EVI2B, FAM133B, FAM20A, FAM50A, FAM89B, FAR1, FAU, FBP1, FBXL5, FBXO9, FBXW5, FBXW7, FCAR, FCER1G, FCGR1A, FCGR3A, FCN1, FDPS, FERMT3, FES, FFAR2, FGD2, FGL2, FGR, FIBP, FKBP2, FKBP3, FKBP5, FLNA, FLOT1, FLOT2, FLVCR2, FMN1, FMNL1, FNBP4, FNIP1, FOLR3, FOS, FOSB, FOSL2, FOXN3, FOXO1, FOXO3, FPR1, FPR2, FTH1, FUS, FXR1, FXYD5, FYB1, G0S2, G6PD, GAB2, GABARAPL1, GABARAPL2, GADD45A, GADD45GIP1, GALK1, GASK1B, GATAD2A, GBA1, GBP1, GBP4, GBP5, GCA, GGA1, GGA2, GGNBP2, GID8, GINM1, GK, GLIPR2, GLRX, GLTP, GMFG, GNA12, GNA13, GNAS, GNB2, GNPDA1, GNS, GPAT3, GPATCH2L, GPCPD1, GPR183, GPX4, GRINA, GRK2, GRPEL1, GSDMD, GSPT1, GSR, GSTK1, GSTO1, GTF2H5, GTF3C6, GZF1, H1-0, H1-2, H1-3, H1-4, H2AC25, H2AC6, H2AJ, H2AZ1, H3-3B, H4C3, HACD4, HAPSTR1, HAVCR2, HBA2, HBB, HBEGF, HCK, HCLS1, HCST, HDAC1, HDDC2, HECA, HERPUD1, HES4, HIF1A, HIGD1A, HIGD2A, HIKESHI, HINT1, HIPK2, HK1, HK2, HK3, HLA-A, HLA-B, HLA-C, HLA-DMA, HLA-DMB, HLA-DPA1, HLA-DPB1, HLA-DQA1, HLA-DQA2, HLA-DQB1, HLA-DRA, HLA-DRB1, HLA-DRB5, HMGA1, HMGB2, HMGN3, HMOX1, HNRNPA0, HNRNPA1, HNRNPA2B1, HNRNPAB, HNRNPH3, HNRNPR, HNRNPUL1, HP, HRH2, HSBP1, HSD17B11, HSD17B4, HSP90AA1, HSP90AB1, HSP90B1, HSPA5, HSPA9, HSPB1, HSPD1, HSPE1, HTATIP2, HYOU1, IBTK, ICAM3, ICOSLG, ID1, ID2, IDH1, IDS, IER3, IER5, IFI16, IFI27L2, IFI30, IFI35, IFIT2, IFIT3, IFITM1, IFITM2, IFITM3, IFNAR1, IFNGR2, IGBP1, IGF2R, IGSF6, IKBKE, IL10RA, IL1B, IL1R2, IL1RAP, IL1RN, IL27RA, IL32, IL6R, ILK, IMPA2, IMPDH1, INAFM2, ING1, INSIG1, IQGAP1, IQSEC1, IRAK3, IRF2BP2, IRF2BPL, ISG15, ISG20, ISOC2, IST1, ITGAX, ITGB2, ITM2B, ITPA, ITPKB, ITPRID2, IVNS1ABP, JAK3, JARID2, JMJD1C, JMY, JOSD1, JOSD2, JPT1, JUNB, JUND, KANSL1, KCTD12, KDELR2, KDM2A, KDM3A, KDM6B, KDM7A, KIAA0930, KLF13, KLF2, KLF3, KLF7, KLF9, KMT2C, KMT2E, KRTCAP2, LAIR1, LAMTOR1, LAMTOR2, LAP3, LAPTM4A, LAPTM5, LARS1, LAT2, LCP1, LDHA, LDHB, LENG8, LEPROT, LGALS1, LGALS2, LGALS3, LILRA1, LILRA5, LILRB1, LILRB2, LILRB3, LILRB4, LIMD2, LIMK2, LIMS1, LIPA, LITAF, LMAN2, LMNA, LMNB1, LMO2, LPAR6, LPCAT2, LRG1, LRPAP1, LRRK2, LSM10, LSM6, LSM7, LSP1, LTB4R, LY86, LYAR, LYZ, M6PR, MACF1, MAF, MAFB, MAFG, MALT1, MAN1A1, MANF, MAP1LC3B, MAP2K1, MAP2K3, MAP3K1, MAP3K2, MAP3K3, MAP3K8, MAP7D1, MAPK1, MAPK1IP1L, MAPK6, MAPKAPK2, MARCHF1, MARCKS, MARCKSL1, MARCO, MBP, MCEMP1, MCL1, MCTP2, MCTS1, MCUB, MDH1, MDM4, MECP2, MED13, MED13L, MEF2C, MEF2D, MEGF9, MESD, METRNL, METTL5, MEX3C, MFGE8, MFSD1, MGAT1, MGST1, MGST3, MICOS10, MICOS13, MID1IP1, MIDN, MIF, MIIP, MIOS, MKNK2, MKRN1, MLEC, MLF2, MNDA, MNT, MOB3A, MPC2, MRPL11, MRPL14, MRPL18, MRPL20, MRPL23, MRPL3, MRPL34, MRPL40, MRPL41, MRPL51, MRPL52, MRPS12, MRPS16, MRPS18C, MRPS34, MRPS35, MS4A4A, MS4A6A, MS4A7, MSRB1, MSRB2, MT-ATP6, MT-ATP8, MT-CO1, MT-ND1, MT-ND2, MT-ND3, MT-ND4, MT-ND4L, MT-ND5, MT-ND6, MT1E, MT1X, MT2A, MTCH2, MTHFD2, MTHFR, MTLN, MTMR6, MTX1, MVP, MXI1, MYC, MYCBP, MYD88, MYDGF, MYH9, MYL12A, MYL12B, MYL6, MYLIP, MYO9B, MYOF, MZT2A, MZT2B, NAA38, NAAA, NACA, NAIP, NANS, NAP1L1, NCF1, NCF4, NCOA7, NDEL1, NDFIP1, NDUFA1, NDUFA12, NDUFA13, NDUFA2, NDUFA3, NDUFA8, NDUFAB1, NDUFAF2, NDUFAF3, NDUFB1, NDUFB10, NDUFB2, NDUFB3, NDUFB6, NDUFB7, NDUFB8, NDUFB9, NDUFC1, NDUFC2, NDUFS5, NDUFS6, NDUFV2, NDUFV3, NECAP1, NEDD8, NFAM1, NFAT5, NFKB2, NFKBID, NHERF1, NHP2, NIBAN1, NINJ1, NIPBL, NKG7, NKTR, NLRP1, NLRP3, NMD3, NME1, NMI, NOP10, NOP53, NPL, NPM1, NPTN, NR1D2, NR1H2, NR4A1, NR4A2, NR4A3, NRDC, NRIP1, NRIP3, NRROS, NSA2, NT5DC2, NUCB1, NUDC, NUDT1, NUDT16, NUDT22, NUP214, NUP58, NXT1, OAZ1, OGFRL1, ORAI2, ORMDL2, OSCAR, OSER1, OSGIN2, OSM, OST4, OSTC, OSTF1, OXA1L, P2RY1, P2RY13, P4HB, PA2G4, PABPC1, PABPC4, PABPN1, PAFAH1B2, PAG1, PAIP2, PAK2, PAPSS1, PARK7, PARVG, PCBP1, PCBP2, PCGF5, PCIF1, PCMT1, PDAP1, PDCD10, PDCD4, PDCD5, PDCD6, PDCD6IP, PDE4A, PDIA3, PDIA4, PDIA6, PELI2, PF4, PFDN2, PFDN5, PFDN6, PFKFB3, PFN1, PGAM1, PGD, PGK1, PGLS, PHACTR1, PHB1, PHC2, PHIP, PHLDA1, PI4K2A, PICALM, PID1, PIH1D1, PIK3AP1, PIK3R1, PIK3R5, PILRA, PIM1, PIN4, PIP4K2A, PJA2, PKM, PLAC8, PLAUR, PLBD1, PLD4, PLEK, PLEKHB2, PLEKHJ1, PLEKHO1, PLEKHO2, PLGRKT, PLK3, PLXNC1, PMVK, PNISR, PNN, PNPLA2, PNPLA6, PNRC1, PNRC2, POGZ, POLR1D, POLR2F, POLR2G, POLR2L, POMP, PPA1, PPBP, PPDPF, PPIA, PPIB, PPIF, PPIG, PPM1A, PPP1R11, PPP1R18, PPP1R2, PPP2CA, PPP4R3A, PQBP1, PRDM1, PRDX1, PRDX3, PRDX4, PRDX5, PRELID1, PRKAR1A, PRKDC, PRMT2, PRMT2IP, PRMT9, PRNP, PROK2, PRPF40A, PRR13, PSAP, PSMA1, PSMA2, PSMA4, PSMA5, PSMA7, PSMB1, PSMB10, PSMB2, PSMB3, PSMB4, PSMB6, PSMB8, PSMB9, PSMC4, PSMC5, PSMD1, PSMD13, PSMD2, PSMD3, PSMD4, PSMD8, PSMD9, PSME2, PSME4, PSMG2, PSTPIP2, PTEN, PTGER2, PTGER4, PTGS2, PTMA, PTMS, PTP4A1, PTP4A2, PTPN6, PTPN7, PTPRC, PTPRE, PTPRJ, PURB, PYCARD, PYGL, PYURF, QKI, RAB10, RAB11A, RAB13, RAB1A, RAB20, RAB32, RAB5A, RAB5IF, RAB8B, RABAC1, RAC2, RACK1, RAF1, RALB, RALBP1, RALGDS, RANBP1, RANBP2, RAP1A, RAP1B, RAP2B, RAPGEF1, RASGEF1B, RASSF4, RASSF5, RBBP6, RBM22, RBM33, RBM39, RBM47, RBM5, RBP7, RBPJ, RBX1, RCC2, RCOR1, RCSD1, REEP5, REL, RELT, RER1, REST, RETN, RFLNB, RGCC, RGS1, RGS10, RGS19, RGS2, RHOA, RHOC, RHOF, RHOQ, RICTOR, RILPL2, RIOK3, RIPK2, RIPOR2, RIT1, RLF, RNASE2, RNF11, RNF114, RNF13, RNF130, RNF138, RNF141, RNF144B, RNF145, RNF149, RNF166, RNF181, RNF213, RNH1, RNMT, RNPEP, RNPS1, ROMO1, RPA3, RPL10, RPL10A, RPL11, RPL12, RPL13, RPL13A, RPL14, RPL15, RPL18, RPL18A, RPL19, RPL21, RPL22, RPL23A, RPL24, RPL26, RPL27A, RPL28, RPL29, RPL3, RPL30, RPL32, RPL34, RPL35, RPL35A, RPL38, RPL39, RPL4, RPL41, RPL5, RPL6, RPL7, RPL7A, RPL9, RPN1, RPN2, RPS12, RPS13, RPS14, RPS15A, RPS17, RPS2, RPS23, RPS24, RPS25, RPS26, RPS27A, RPS27L, RPS28, RPS29, RPS3, RPS3A, RPS4X, RPS4Y1, RPS5, RPS6, RPS6KA1, RPS7, RPS8, RPS9, RRAS, RREB1, RSL1D1, RSL24D1, RSU1, RTF1, RTN3, RTN4, RWDD1, RXRA, S100A11, S100A12, S100A6, S100A8, S100A9, S100P, S1PR3, SAMD4B, SAMD9L, SAMHD1, SAMSN1, SAP30, SAP30BP, SASH3, SAT1, SAT2, SBDS, SCAF11, SCAMP4, SCARB2, SCIMP, SDF2L1, SDHB, SEC11A, SEC14L1, SEC61B, SEC61G, SELENOF, SELENOH, SELENOK, SELENOT, SELENOW, SELL, SELPLG, SEM1, SEPTIN9, SERBP1, SERF2, SERP1, SERPINA1, SERPINB1, SERPINB2, SERPINB6, SERPINB9, SERTAD1, SERTAD2, SF1, SF3B1, SFPQ, SFT2D1, SGK1, SGMS2, SH2B3, SH3BP5, SHTN1, SIGLEC10, SIGLEC12, SIPA1, SKAP2, SKP1, SLAMF7, SLC11A1, SLC15A3, SLC16A3, SLC16A7, SLC23A2, SLC25A11, SLC25A24, SLC25A36, SLC25A5, SLC25A6, SLC2A3, SLC2A6, SLC38A10, SLC38A2, SLC39A8, SLC43A2, SLC66A2, SLC75A1, SLIRP, SLTM, SMAD3, SMAD7, SMAP2, SMC1A, SMCO4, SMIM14, SMIM26, SMIM30, SNAP23, SNF8, SNN, SNRK, SNRPB, SNRPD3, SNRPE, SNW1, SNX10, SNX17, SNX30, SOD1, SOD2, SORL1, SOX4, SP3, SPAG9, SPCS2, SPCS3, SPEN, SPN, SPRY2, SPTLC2, SPTY2D1, SQOR, SQSTM1, SRGN, SRI, SRP19, SRP9, SRRM1, SRRM2, SRSF10, SRSF11, SRSF4, SRSF5, SSB, SSBP1, SSNA1, SSR4, ST14, STAB1, STAT2, STING1, STK10, STK4, STOM, STX3, SUB1, SULF2, SULT1B1, SUPT6H, SYF2, SYNGR2, TAB2, TACC1, TADA3, TAF1D, TALDO1, TAMALIN, TAP1, TASOR, TAX1BP1, TBCA, TBCB, TBXAS1, TCF25, TCIRG1, TCN2, TET2, TGFB1, TGFBI, TGIF1, THBD, THBS1, THOC7, THRA, TIMM10, TIMM8B, TIMMDC1, TIMP1, TKT, TLE3, TLE4, TLE5, TLN1, TLNRD1, TM9SF2, TMBIM4, TMBIM6, TMCO1, TMED10, TMED9, TMEM107, TMEM123, TMEM127, TMEM167A, TMEM170A, TMEM170B, TMEM176A, TMEM176B, TMEM208, TMEM219, TMEM230, TMEM50A, TMEM59, TMOD3, TMSB10, TMSB4X, TMX1, TNFAIP2, TNFAIP3, TNFRSF14, TNFRSF1A, TNFRSF1B, TNFSF10, TNIP1, TNIP2, TOB1, TOMM20, TOMM5, TOMM7, TP53INP2, TPD52L2, TPI1, TPM3, TPT1, TRA2A, TRAF4, TRAPPC1, TRAPPC2L, TRAPPC6A, TRIM22, TRIM38, TRIM8, TRIR, TRMT112, TRPS1, TRPV2, TSC22D2, TSC22D3, TSLIG1, TSNAX, TSPAN14, TSPO, TSPYL1, TSPYL2, TTC1, TTC3, TUBA1B, TXN, TXNDC17, TXNIP, TXNL4A, TYMP, TYROBP, UBA1, UBAC2, UBC, UBE2B, UBE2D2, UBE2D3, UBE2G1, UBE2J1, UBE2K, UBE2L3, UBE2R2, UBL5, UBXN1, UBXN7, UCP2, UGP2, UNC93B1, UQCC2, UQCC3, UQCC5, UQCR10, UQCR11, UQCRC1, UQCRQ, USB1, USP12, USP15, USP16, USP22, USP3, USP36, USP4, UTF1, UXT, VAMP2, VAMP5, VAMP8, VAPA, VCAN, VCL, VEGFA, VEZF1, VPS29, VPS35, VPS51, VSIG4, WAC, WARS1, WASHC3, WBP11, WDR45B, WDR82, WTAP, XBP1, XPO1, XRCC5, YBX1, YIF1A, YPEL5, YTHDC1, YTHDF3, YWHAB, YWHAE, YWHAH, YY1, ZBTB21, ZBTB43, ZBTB7A, ZC3H15, ZDHHC20, ZDHHC7, ZEB2, ZFHX3, ZFP36L1, ZFP91, ZFYVE16, ZMYM2, ZNF281, ZNF292, ZNF331, ZNF385A, ZNF580, ZNF644, ZNF703, ZNF787, ZNHIT1, ZRANB1
Column: DataSheet7.CSV--Unnamed_0
Caption: Click here for additional data file

Genes (89): ABCE1, ABL1, ABTB3, ACSL6, ACSM3, AGPAT5, ALDH1A1, ALDH1B1, ARHGAP21, AUTS2, BAIAP2, BCOR, CA6, CBLB, CD300LB, CELSR1, CLEC2D, CLOCK, CNN3, CXCR6, DCBLD2, DENND11, DET1, DIS3L, DLL1, EARS2, ELP2, ETS1, FBXO21, FLNB, FOXO1, GPR18, GSPT2, HDC, HSPH1, ICOSLG, ITPR1, JARID2, KCTD7, LRPPRC, LUZP1, MAP3K14, MTSS1, NHS, NR3C2, PAFAH2, PALB2, PCYOX1, PDE3B, PDP2, PMP22, PURA, RAPH1, RASSF6, RIPK4, RNMT, SCML1, SCML4, SERPINE2, SIGLEC6, SKI, SLC12A2, SLC16A10, SLC25A36, SLC30A4, SLFN13, SMAD3, SPTBN1, SSBP2, TDP1, TNFRSF21, TOP1MT, TULP4, USP11, WDR17, WDR43, WRN, XPO4, ZBTB4, ZIK1, ZNF10, ZNF320, ZNF329, ZNF331, ZNF548, ZNF571, ZNF577, ZNF614, ZNF773
Column: DataSheet1.CSV--CYP2U1
Caption: Click here for additional data file

Genes (10): CD3D, IL7R, LDHB, LEF1, LEPROTL1, MAL, NOSIP, PIK3IP1, TCF7, TSHZ2
Column: DataSheet5.CSV--cluster2
Caption: Click here for additional data file

Genes (10): CEBPD, FCN1, LGALS1, LGALS3, LYZ, MAFB, PSAP, S100A8, S100A9, VCAN
Column: DataSheet5.CSV--cluster3
Caption: Click here for additional data file

Genes (10): CCL4, CCL5, CST7, CTSW, FGFBP2, GNLY, GZMA, GZMB, GZMH, NKG7
Column: DataSheet5.CSV--cluster4
Caption: Click here for additional data file

Genes (10): CCL5, CMC1, CTSW, DUSP2, GNLY, GZMH, GZMK, KLRB1, LYAR, NKG7
Column: DataSheet5.CSV--cluster5
Caption: Click here for additional data file

Genes (10): CEBPD, CXCL8, G0S2, LYZ, MAFB, NAMPT, RETN, S100A12, S100A8, S100A9
Column: DataSheet5.CSV--cluster6
Caption: Click here for additional data file

Genes (9): CD3D, CD8B, IL7R, LDHB, LEPROTL1, NELL2, NOSIP, RPS4Y1, TCF7
Column: DataSheet5.CSV--cluster7
Caption: Click here for additional data file

Genes (10): ANXA1, DDIT4, HSPA8, IL7R, JUNB, LTB, NCOR2, RGCC, TNFAIP3, ZFP36L2
Column: DataSheet5.CSV--cluster8
Caption: Click here for additional data file

Genes (6): CD74, CD79A, HLA-DPA1, HLA-DPB1, HLA-DRA, MS4A1
Column: DataSheet5.CSV--cluster9
Caption: Click here for additional data file

Genes (10): AIF1, CDKN1C, COTL1, FCER1G, FCGR3A, FTL, IFITM3, LST1, S100A11, SERPINA1
Column: DataSheet5.CSV--cluster10
Caption: Click here for additional data file

Genes (10): CAVIN2, CLU, GNG11, GP9, H2AC6, NRGN, PF4, PPBP, RGS18, TUBB1
Column: DataSheet5.CSV--cluster11
Caption: Click here for additional data file

Genes (10): ANXA2, CD163, CST3, HLA-DPA1, HLA-DPB1, HLA-DQA1, LGALS1, LYZ, S100A9, TXN
Column: DataSheet5.CSV--cluster12
Caption: Click here for additional data file

Genes (8): CD3D, CD3G, CD52, CLDND1, DUSP4, IL32, LTB, NCOR2
Column: DataSheet5.CSV--cluster13
Caption: Click here for additional data file

Genes (7): IFI44L, IFI6, ISG15, ISG20, PSME2, STMN1, TUBA1B
Column: DataSheet5.CSV--cluster15
Caption: Click here for additional data file

Genes (10): ALOX5AP, CD177, CSF3R, CYSTM1, IFITM2, MMP9, S100A12, S100A8, S100A9, S100P
Column: DataSheet5.CSV--cluster16
Caption: Click here for additional data file

Genes (8): ATM, CELF2, KLRD1, NKTR, PPP2R5C, PRF1, SYNE1, SYNE2
Column: DataSheet5.CSV--cluster17
Caption: Click here for additional data file

Genes (10): APP, C12orf75, CCDC50, ITM2C, JCHAIN, PLD4, PPP1R14B, PTGDS, SERPINF1, UGCG
Column: DataSheet5.CSV--cluster18
Caption: Click here for additional data file

Genes (10): AHSP, ALAS2, CA1, HBA1, HBA2, HBB, HBD, HBM, SLC25A37, SNCA
Column: DataSheet5.CSV--cluster19
Caption: Click here for additional data file

Genes (121): ACSS2, AP1S1, AP2S1, APBB1IP, APCDD1, ARPC1B, ARPC4, ASGR1, ATP6V0E1, ATP6V1D, AURKAIP1, BAD, BATF, BCL2L1, BLOC1S1, BLVRA, CASP4, CCDC17, CD151, CD48, CD53, CDC34, CFLAR, CHMP2A, CLTB, COPE, COX6A1, CST7, CUEDC2, DAD1, DERL2, DTNBP1, DYNLL1, DYNLRB1, EAF2, EDEM2, EHD1, EXOC6, FERMT3, FES, FLOT2, GALK1, GAPDH, GBA1, GFUS, GMFG, GPR137, GPSM3, HOOK2, HTRA2, IGFBP7, ILK, IMPDH1, ITGB2, JSRP1, LGALS1, LMAN2, LRP10, LSM10, LY6G5C, LYG1, LYL1, MAD2L2, MCTS1, MICAL1, MLKL, MRPL51, MSRB2, MT1F, MTX1, MUC1, NANS, NARF, NBEAL2, NUCB1, P4HA1, PARP10, PFDN5, PGAM1, PINK1, PLAC8, PNPLA6, PRAM1, PSTPIP1, PYCARD, RAB4B, RABAC1, RAC2, RFXANK, RHBDF2, RNF167, SERF2, SHISA5, SLC12A9, SLC25A20, SLC26A6, STOM, STX8, TAF10, TAF7, TBCB, TFDP1, THBS3, THOC5, TIMM17B, TMEM144, TMEM91, TMSB10, TNIP1, TPST2, TRAPPC1, TRIM69, TUBA1A, UBB, UBC, UBE2F, UROD, VAMP8, VAV1, ZMAT5, ZNF787
Column: DataSheet2.CSV--TLR5
Caption: Click here for additional data file

Genes (737): ABHD14B, ACTB, ACTG1, ACTR10, ADAR, ADD1, ADK, AFF1, AFF3, AGO2, AGPAT5, AHNAK, AIDA, ALPK1, ANAPC16, ANKRD11, ANKRD44, ANP32A, ANP32B, ANXA11, ANXA2R, AP3B1, APLP2, APOL6, ARAP2, ARF1, ARHGDIA, ARHGDIB, ARHGEF3, ARID4A, ARID5A, ARL6IP1, ARPC3, ARPC5L, ARRDC2, ATF3, ATF4, ATG3, ATP2B1, ATP5F1B, ATP5MC3, ATP5MG, ATP6AP2, ATP6V0B, ATP6V0D1, ATP6V1F, ATP6V1G1, ATP8A1, ATXN7L3B, B2M, B3GNT2, B4GALT1, BAG1, BASP1, BAZ1A, BBLN, BBX, BCAS2, BCL11A, BCL2, BCL2L11, BCL7A, BCL7C, BEX4, BIN1, BNIP3L, BRD4, BRI3, BROX, BST2, BTG2, C6orf62, C9orf78, CACNA1A, CALM1, CALM2, CALR, CAMK2D, CAMLG, CAMTA1, CASP4, CAST, CBX4, CCDC6, CCDC88C, CCNG2, CCNI, CCNL1, CCR7, CCSER1, CD19, CD22, CD2AP, CD37, CD38, CD52, CD53, CD69, CD74, CD79A, CD79B, CD82, CD83, CD99, CDKN1B, CDV3, CEBPB, CERS6, CFLAR, CHD3, CHLSN, CHMP2B, CHPT1, CHRAC1, CHST12, CIMAP1B, CIRBP, CIRSR, CLEC2B, CLEC2D, CLMB, CMPK2, CMSS1, CMTM6, CNDP2, CNOT6L, CNPPD1, CORO1A, COTL1, COX5A, CSRNP1, CXCR5, CXXC5, CYB561A3, CYBA, CYCS, CYFIP2, CYTH1, DAPP1, DBF4, DCK, DDIT3, DDX21, DDX3Y, DDX5, DDX6, DDX60L, DEDD2, DEK, DHX40, DMTF1, DMXL1, DNAJA1, DNAJB9, DRAP1, DTX3L, DUSP1, DUSP2, DYNLT1, EAPP, ECE1, EEF1A1, EEF2, EHD4, EIF1, EIF1AY, EIF1B, EIF2AK2, EIF2S2, EIF2S3, EIF3D, EIF3E, EIF3J, EIF3L, EIF4B, EIF4G3, ELF1, ELK3, ELK4, ELL2, ELOVL5, ELP5, EMC3, EMD, ENDOD1, ENO1, ENSA, EPN1, EPSTI1, ERAP2, ERBIN, ETS1, EVI2B, EXOSC9, FABP5, FADS3, FAM107B, FAM133B, FAM162A, FAM3C, FAS, FBXO33, FBXO6, FBXO7, FCHSD2, FCMR, FDFT1, FIS1, FKBP11, FKBP5, FLOT1, FMNL1, FNBP1, FNIP1, FOS, FOXN3, FOXP1, FTH1, FTL, FUBP1, GABPB1, GAPDH, GBP1, GBP2, GBP4, GBP5, GCA, GGA2, GLO1, GLS, GNA12, GNAI2, GNAS, GNB4, GNG2, GNG7, GNL3, GPATCH4, GPR183, GPSM3, GPX4, GRK2, GRK3, GRK6, GSPT1, GSTK1, GTF3A, GTPBP4, GUK1, GYPC, H1-10, H1-2, H1-4, H3-3A, H3-3B, HAPLN3, HAUS3, HBB, HEBP2, HELB, HELZ2, HERC5, HERPUD1, HES1, HHEX, HIF1A, HLA-A, HLA-C, HLA-DMA, HLA-DMB, HLA-DPA1, HLA-DPB1, HLA-DQA1, HLA-DRA, HLA-DRB1, HLA-DRB5, HLA-E, HLA-F, HMGB1, HMGB2, HMGN2, HNRNPA0, HNRNPA1, HNRNPH1, HNRNPH3, HSD17B11, HSH2D, HSP90AB1, HSPA5, HSPB1, HVCN1, HYCC1, ICOSLG, IDI1, IER2, IER5, IFI16, IFI35, IFI44, IFI44L, IFI6, IFIH1, IFIT2, IFIT3, IFIT5, IFITM1, IFITM2, IFITM3, IFNGR1, IFT57, IK, IKZF1, IL15RA, INTS10, IRF1, IRF2, IRF2BP2, IRF7, IRF8, IRF9, ISCA1, ISG15, ISG20, ITGA4, ITM2B, ITM2C, JAK2, JAK3, JARID2, JCHAIN, JOSD1, JUNB, JUND, KIAA0040, KLF10, KLF3, KLF9, KMT2E, LACTB, LAMTOR5, LAP3, LAPTM4A, LAPTM5, LCP1, LGALS9, LHPP, LIMD2, LMBR1L, LMNB1, LNPEP, LRRFIP1, LSM7, LSP1, LSR, LTA4H, LTB, LUC7L3, LY6E, LY9, LY96, LYRM1, LYST, MAF1, MAP1LC3B, MAP3K8, MAP4K4, MAPK1IP1L, MARCHF7, MCFD2, MCL1, MCUB, MED30, MIA3, MIER1, MIF, MKNK2, MLLT6, MMD, MNDA, MOB1A, MORC3, MRTO4, MS4A1, MSN, MT-ATP8, MT-ND1, MT-ND2, MT-ND4, MT-ND4L, MT-ND5, MT-ND6, MTHFD2, MTSS1, MX1, MX2, MXI1, MYC, MYCBP2, MYD88, MYL12A, MYL6, N4BP1, N4BP2L2, NAA25, NAPA, NBN, NCF1, NCOA3, NDUFA3, NDUFA5, NDUFA6, NDUFC1, NDUFS5, NECAP2, NEIL1, NFKB2, NFKBIB, NFKBID, NKTR, NLRC5, NME1, NMI, NOP16, NOP58, NR1H2, NR4A1, NR4A2, NRDC, NSD3, NSF, NSMCE3, NSRP1, NT5C3A, NUB1, NUCB1, NUCLEOLIN, OAS1, OAS2, OAS3, OASL, OAZ1, ODC1, ORAI2, OSBPL10, OSER1, OST4, P2RX5, P2RY10, PABPC1, PAIP2, PAPOLA, PARP11, PARP12, PARP14, PARP8, PARP9, PCBP2, PCIF1, PCSK7, PDCD4, PDIA6, PDLIM1, PEBP1, PELI1, PER1, PFN1, PHACTR1, PHB2, PHF11, PHTF2, PIK3IP1, PIM3, PJA2, PLAAT4, PLAC8, PLCG2, PLP2, PLPP5, PLSCR1, PMAIP1, PML, PNPLA2, PNPLA8, PNPT1, PNRC1, POMP, PPDPF, PPIG, PPM1K, PPP1CB, PPP1CC, PPP1R10, PPP1R14B, PPP1R15A, PPP1R2, PPP2R2A, PRDX4, PRKCB, PRP4K, PRPF40A, PRR7, PSAP, PSMA2, PSMA3, PSMA4, PSMB8, PSMB9, PSME1, PSME2, PTMA, PTP4A1, PTPN1, PTPN2, PUM3, RAB11A, RAB31, RAB4A, RAB7A, RAB8B, RAC1, RAC2, RALA, RASGEF1B, RASGRP2, RASSF5, RB1, RBBP6, RBCK1, RBM26, RBM38, RBM43, RCN2, REC8, REL, RELB, RESF1, RGS2, RHOG, RHOH, RNF19A, RNF213, RNF7, RPGR, RPL27A, RPL3, RPL31, RPL38, RPL4, RPL5, RPS17, RPS19, RPS26, RPS4X, RPS4Y1, RRAS2, RSRC2, RTCB, RTRAF, S100A10, S100A4, S100A8, S100A9, SAMD9, SAMD9L, SASH3, SAT1, SBDS, SCML1, SDAD1, SDCBP, SECISBP2L, SELENOK, SEPTIN1, SERBP1, SERF2, SERPINB9, SESN1, SETD2, SETX, SF1, SF3B1, SF3B6, SFT2D2, SH3BGRL3, SH3BP5, SH3KBP1, SHFL, SHISA5, SKIL, SKP1, SLBP, SLC25A3, SLC25A5, SLC25A6, SLC2A3, SLC37A1, SLC38A2, SLC43A2, SMAP2, SMCHD1, SMDT1, SNF8, SNU13, SNX2, SNX29, SNX3, SNX6, SNX9, SOCS1, SP100, SP110, SPOCK2, SPPL2A, SQSTM1, SRFBP1, SRGN, SRPK2, SSR2, STAG3, STAP1, STAT1, STAT2, STAT3, STK17A, STK4, SUB1, SUMO1, SUMO2, SVIP, SWAP70, SYF2, SYNE2, SYNGR2, SYNJ2, SYPL1, TACC1, TAF4B, TAGAP, TAP1, TAP2, TAPBP, TAPT1, TASOR, TBC1D10C, TCF4, TCOF1, TENT5A, TENT5C, THEMIS2, THRAP3, TLE1, TLE4, TLE5, TMEM107, TMEM123, TMEM134, TMEM38B, TMPO, TMSB10, TNFAIP8, TNFSF10, TNIP1, TNIP2, TOP1, TOR3A, TP53INP1, TRA2B, TRAF4, TRAFD1, TRIM22, TRIM25, TRIM44, TRIR, TSC22D3, TTC3, TUBA4A, TUBB, TXN, TXNIP, TYMP, U2SURP, UBE2B, UBE2D2, UBE2F, UBE2G1, UBE2I, UBE2L6, UBE2M, UBE2R2, UBE2S, UCP2, UFD1, UHRF2, UQCRFS1, USP10, USP15, USP25, VAMP2, VAMP5, VDAC1, VEGFB, VOPP1, VPS26A, WARS1, WBP2, WDFY1, WDR43, WDR74, WTAP, XAF1, XRCC6, XRN1, YARS1, YBX3, YPEL3, YPEL5, YWHAB, ZBTB16, ZBTB20, ZBTB7A, ZC3H7A, ZC3HAV1, ZCCHC10, ZCCHC2, ZEB1, ZFP36, ZFP36L1, ZFY, ZNF107, ZNF267, ZNF331, ZNF394, ZNF593, ZNF706, ZNF92, ZNFX1, ZRANB2
Column: DataSheet6.CSV--Unnamed_0
Caption: Click here for additional data file

Paper: PMC10060809
